Source: Rummagene, which extracts columns of genes from supplementary tables. Genes are given as human symbols even where the study used another organism, and not in the table's order.

Genes (9): CHRM2 CHRM3 GAPDH NOS1 NOS3 PDE4A PDE4B PDE4D PDE5A
Column: JCMM-24-13181.nxml--Protein_target
Caption: overnight with corresponding protein primary antibodies. (Information of primary antibodies was listed in Table **4**)  List of primary antibodiesPDE5eNOSnNOSCHRM2CHRM3PDE4APDE4BPDE4DGAPDHα‐SMA

Paper: PMC7701571
